Paper: PMC10290907
Gene lists read by software from the paper's tables and supplementary files (Rummagene). Names were converted to human gene symbols, whatever the organism studied; row order is not kept.

Column: BJR-12-2046-3758.126.BJR-2022-0160.R1.pdf-1-Gene
Caption: and mRNA expression profile analyses, 18 common genes were identified and are shown in **Table II**  The top common genes identified by both transcription-wide association study analysis and mRNA expression profiles of lumbar spinal stenosisATAD5CRTAMKDELR3CIDEATFCP2L1SLC16A10RIMS1NOXRED1AKAP6SLC25A10CRLF1FAM43BBCRZNF331TTC23SPNS1IL15RACAT
Genes (18): MBLAC1, FAM221A, C2CD2L, ATP6V0E2, CNTF, IZUMO1, PI4KA, CNIH4, FBXO25, MYL12B, TNPO3, BMAL1, MAEA, SNAP29, RCHY1, FLYWCH1, CRLF3, ATAD5

Column: BJR-12-2046-3758.126.BJR-2022-0160.R1.pdf-2-Gene
Genes (18): SPNS1, TFCP2L1, CAT, AKAP6, ATAD5, TTC23, IL15RA, KDELR3, CRLF1, CRTAM, RIMS1, SLC25A10, CIDEA, BCR, SLC16A10, FAM43B, NOXRED1, ZNF331
